Gene lists read by software from the paper's tables and supplementary files (Rummagene). Names were converted to human gene symbols, whatever the organism studied; row order is not kept.

Genes (23): ANK2 ARID1A ATM ERCC2 FAT4 FGFR3 HCN1 HMCN1 KDM6A KMT2A KMT2C KMT2D LRP1B MAP3K1 MUC16 NF1 PDE4DIP PIK3CA RB1 RYR2 STAG2 SYNE1 TSC1
Column: 12885_2015_1859_MOESM6_ESM.xls-Sayfa1-Supplementary_Table_2_Potential_driver_mutations_in_samples_identified_from_COSMIC_or_ATLAS_databases; 12885_2015_1859_MOESM6_ESM.xls-Sayfa1-Unnamed_1

Paper: PMC4638097
